Gene lists read by software from the paper's tables and supplementary files (Rummagene). Names were converted to human gene symbols, whatever the organism studied; row order is not kept.

Genes (11): ALKBH5, CD44, DDIT4, GAPDH, POU5F1, PROM1, PTPA, SMG5, SOX2, TSC2, UPF1
Column: 12943_2022_1647_MOESM4_ESM.docx-1-Antibody
Caption: purchased from Sigma-Aldrich (St. Louis, MO, USA). Details of antibody information are provided in **Supplementary materials**  Additional file 4. Supplementary materials

Paper: PMC9438157
